Gene lists read by software from the paper's tables and supplementary files (Rummagene). Names were converted to human gene symbols, whatever the organism studied; row order is not kept.

Genes (7): ALDOB LCT MGAM SI SLC2A5 SLC5A1 TREH
Column: media-6.xlsx-Sheet1-Unnamed_7
Caption: or splicing variant in at least two known enzyme deficiency genes (Table 5 and **Supplemental Table 5**)

Paper: PMC10543038
